Paper: PMC7725834
Source: Rummagene, which extracts columns of genes from supplementary tables. Genes are given as human symbols even where the study used another organism, and not in the table's order.

Column: 41467_2020_20144_MOESM5_ESM.xlsx-Sheet1-Gene
Caption: in the brain, we first undertook cancer gene sequencing of the parental, F1 and F**2**  Supplementary Data 2
Genes (12): PIK3CA TERT ATM TP53 ARID1A ESR1 KEAP1 ERBB2 JAK3 CDH1 MAP2K1 PIK3R1
